Paper: PMC10139944
Source: Rummagene, which extracts columns of genes from supplementary tables. Genes are given as human symbols even where the study used another organism, and not in the table's order.

Column: mmc1.xlsx-S10_paralog_kinase_interaction-CMK2-CAMK
Caption: Supporting Dataset S1–S11
Genes (12): DUSP11, GGA1, GLRX3, NDEL1, NET1, NSG1, NUP35, ODC1, PADI1, PPP3CA, TPP1, VANGL2
